Gene lists read by software from the paper's tables and supplementary files (Rummagene). Names were converted to human gene symbols, whatever the organism studied; row order is not kept.

Genes (7): CLTC ESR1 EWSR1 HDAC1 HUWE1 PCMT1 TP53
Column: fonc-12-844990.nxml--Hub_genes
Caption: genes. The seven hub genes are from high to low sorting as shown in **Table 1**  Betweenness (BC) from high to low ranking of the seven hub genesEWSR1ESR1CLTCPCMT1TP53HUWE1HDAC1

Paper: PMC9170954
